Paper: PMC11303003
Source: Rummagene, which extracts columns of genes from supplementary tables. Genes are given as human symbols even where the study used another organism, and not in the table's order.

Column: ofae399.nxml-Table_2-Markers
Genes (5): SPTLC1, SORCS2, WASF3, FAM107B, SULT4A1
